Gene lists read by software from the paper's tables and supplementary files (Rummagene). Names were converted to human gene symbols, whatever the organism studied; row order is not kept.

Genes (99): A4GALT, ACKR3, ADORA1, ALDH3B2, ALDOC, ANXA9, APP, ARHGEF3, ASB13, ASCL1, ATP4A, B4GALT1, C1QTNF6, CA12, CCNA1, CELSR2, CEMIP2, CHPT1, CITED4, CLIC3, CST1, CST5, DDR1, DEGS2, DHRS2, DPYSL4, EXOG, FCRLB, FGD3, FGFBP2, FHL2, FOXC1, FSCN1, GADD45G, GDF15, GEM, GPER1, GPR68, HLA-DRB1, HPGD, HSPB8, IER3, IGFBP4, IL17RB, IL24, INHBB, IPO7, KIF12, KRT13, LFNG, MAG, MAT1A, MGP, MICB, MREG, MT1A, MT2A, MYOF, OSGIN1, PAM, PDZK1, PGR, PKIB, PODXL, PTGES, RAB30, RERG, SCIN, SDK2, SERPINA1, SERPINA3, SGK1, SGK3, SIAH2, SLC16A3, SLC22A5, SLC39A6, SLC7A2, SLCO2A1, SNCA, SOX3, SPINK4, SUSD3, SYTL4, TARP, TENT5C, TGFA, TH, THBS1, TIMP3, TLN2, TMEM120B, TNS3, TUBA3D, TUBA3E, TUBB2B, TUBB3, WWC1, ZNF185
Column: bcr2844-S4.XLS-Sheet1-Additional_File_4
Caption: compared the microarray results of parental and MCF7-ERβ expressing cells treated with estrogen plus **4**  Additional file 4Table indicating the genes determined to be significantly regulated by 1 nM estrogen + 40 nM Endoxifen in parental and ERβ expressing MCF7 cells  Click here for file

Genes (20): ANXA9, AREG, ARHGEF3, ASCL1, CCND1, CELSR2, CHEK1, CST1, CST5, FBN2, NFIX, PDZK1, PGM5, PGR, PODXL, PSEN2, PTGES, RASD1, TBP, TIMP3
Column: bcr2844-S1.XLS-Sheet1-Additional_File_1_Sequence_of_primers_utilized_in_this_manuscript
Caption: MCF7 and MCF7-ERβ cells were plated in **1**  Additional file 1Table indicating the sequences of primers used throughout this manuscript  Click here for file

Genes (1034): ABCB6, ABCC5, ABCD1, ABCG1, ABHD17C, ACAA2, ACAT2, ACKR3, ACOT7, ACP3, ACSL3, ACSS1, ADAMTSL5, ADAP1, ADCY3, ADCY6, ADIPOR2, ADORA1, AEN, AFAP1L2, AHNAK, AHSA1, AIMP2, AK3, ALAD, ALDH4A1, ALDOC, ALYREF, AMD1, AMFR, ANLN, ANXA9, APP, APPBP2, ARHGAP11B, ARHGAP19, ARHGAP32, ARHGAP8, ARHGDIG, ARHGEF19, ARHGEF6, ARID5B, ARMC7, ARMCX6, ASAP3, ASF1A, ASF1B, ASNS, ASPM, ATAD2, ATAD3A, ATG16L1, ATL3, ATOSA, ATP23, ATP2A3, ATP2C2, ATP6V0A1, ATP6V0A4, ATP6V1A, ATP6V1D, ATP6V1G1, ATP7B, ATP8B2, ATP9A, ATRIP, ATXN7L2, AURKB, AXIN2, BAG3, BAMBI, BARD1, BCAR3, BCAS1, BCAS3, BCL2L1, BCL2L12, BCL6, BEX4, BICRA, BIK, BIRC5, BLM, BLMH, BMPR2, BOLA3, BOP1, BRI3BP, BRIX1, BTG1, BTG3, BUB1, C1QTNF6, C5, CA12, CAB39, CACYBP, CAD, CALB2, CALCR, CAMK2N2, CANT1, CAPN9, CAPNS1, CARHSP1, CBR3, CBX2, CBX5, CCDC110, CCDC125, CCDC138, CCDC34, CCDC74A, CCDC83, CCDC92, CCNA1, CCNA2, CCNB2, CCNDBP1, CCNE2, CCNG2, CD24, CD55, CD58, CDC20, CDC25A, CDC42EP4, CDC45, CDC7, CDCA2, CDCA3, CDCA4, CDCA5, CDCA7, CDCA7L, CDCA8, CDH17, CDH3, CDK2, CDK4, CDK7, CDKN1A, CDKN2B, CDKN3, CDT1, CDYL2, CEACAM6, CELSR2, CEMIP2, CENPA, CENPF, CENPK, CENPL, CENPM, CENPN, CENPO, CENPU, CEP135, CEP55, CEP85, CERS2, CERS6, CGN, CHAF1A, CHAF1B, CHEK1, CHN1, CHPT1, CHST12, CHST15, CITED2, CITED4, CKAP2L, CKLF, CKMT1A, CKS1B, CLCC1, CLIC3, CLN3, CMBL, CMTM8, COBL, COLGALT1, COMMD7, COMT, COQ10A, COQ2, COQ3, CORO1B, CORO2A, CPSF3, CRABP2, CRACR2B, CREB3L2, CREB3L4, CREG1, CRIP2, CSE1L, CSRNP1, CST1, CST5, CTDSP2, CTNNAL1, CTPS1, CTSA, CTSD, CTXN1, CUEDC1, CXCL12, CXCR4, CXXC5, CYFIP2, CYP1B1, CYP26B1, CYP4F11, DARS2, DCAF4, DCLRE1A, DCP2, DCTPP1, DDIT4, DDR1, DDX39A, DDX60, DEGS1, DEGS2, DEK, DENND11, DEPTOR, DHCR7, DHRS1, DHRS2, DKK1, DLGAP5, DLK1, DNAJB2, DNAJC9, DNMT1, DOK4, DOK7, DONSON, DPYSL4, DRAM1, DRC4, DSCC1, DSN1, DUT, DYNC2I2, DYNLRB2, E2F2, E2F7, ECH1, ECHDC2, EEIG1, EFCAB14, EFEMP1, EFHD1, EFHD2, EFNA1, EIF4B, EIF4EBP1, ELAPOR1, ELF3, ELFN2, ELOVL6, EME1, EPB41L5, EPDR1, ERBB2, ERBB3, ERCC6L, ERMP1, ESPL1, ESR1, ESYT2, ETFA, EXO1, EXOSC8, EZH2, FAM107B, FAM110B, FAM174A, FAM234B, FANCD2, FANCE, FANCG, FANCI, FASN, FBL, FBN2, FBP1, FBXO5, FCMR, FEN1, FERMT2, FEZ2, FFAR2, FGFBP2, FGFR4, FHDC1, FHL2, FIGNL1, FJX1, FKBP4, FKBP5, FLOT1, FNBP1, FNIP1, FOXA1, FOXC1, FOXD2, FOXM1, FOXN3, FOXRED2, FSCN1, FZD4, FZD9, GABARAPL2, GAL, GALNT4, GATA3, GCLM, GDF15, GEMIN4, GEMIN6, GFRA1, GGH, GINS2, GINS3, GLA, GLTP, GMNN, GNB1, GNPTG, GNS, GPC5, GPD1L, GPR160, GPR68, GPRC5A, GPSM2, GRAMD1A, GREB1, GRINA, GRM4, GRN, GSDMB, GSE1, GSTK1, GSTM3, GSTT1, H2AC18, H2AC20, H2AC25, H2AC6, H2AX, H2AZ1, H2BC12, H2BC21, H2BC5, H3C10, H3C7, H4C14, H4C3, H4C8, HADH, HASPIN, HAUS7, HAUS8, HBP1, HCAR1, HEBP1, HELLS, HELZ2, HERC5, HERPUD1, HES6, HEY2, HIRIP3, HIVEP1, HJURP, HMGB2, HMMR, HNRNPAB, HOXC4, HOXC6, HPDL, HPS3, HSBP1, HSD11B2, HSH2D, HSPB8, HSPD1, HSPE1, HYLS1, ID1, ID2, ID3, IDH3G, IER3, IFI27, IFI35, IFIT1, IFITM1, IFITM2, IFITM3, IFNGR2, IGDCC3, IGFBP4, IGFBP5, IGFLR1, IGSF3, IL17D, IL17RB, IL27RA, ILF2, IMPA2, ING2, INHBB, INPP5J, IPO9, IQCC, IRF1, IRF9, IRS1, IRX3, ISG15, ISOC2, ITGA2, ITGB2, ITM2C, ITPKA, ITPKB, ITPR1, JUND, JUP, KAT2A, KATNIP, KCNF1, KCNK5, KCNK6, KDM5B, KHNYN, KIAA0513, KIAA1217, KIF11, KIF14, KIF15, KIF20B, KIF2C, KIF4A, KIFAP3, KIFC1, KITLG, KLF11, KLF9, KNTC1, KPNA2, KPNB1, KRT13, KRT80, KRT86, LAIR1, LAMB2, LAMC3, LDOC1, LGALS1, LHX2, LHX4, LIG1, LIMA1, LIN7A, LITAF, LMBRD1, LMNB1, LMNB2, LMO1, LMTK3, LONRF2, LOXL3, LPIN1, LRATD2, LRBA, LRIG1, LRP10, LRP8, LRR1, LRRC26, LRRC41, LSM4, LYAR, LYPD3, MAD2L1, MAD2L2, MANBA, MAOA, MASTL, MB, MBD6, MBTPS1, MCM10, MCM2, MCM3, MCM4, MCM5, MCM6, MCM7, MCUB, MDC1, MEF2D, MELK, METTL1, METTL27, MGAT4A, MGP, MICB, MIDN, MIF4GD, MKI67, MKNK2, MKRN1, MLH1, MMP9, MND1, MNS1, MOAP1, MOCOS, MOCS2, MOV10, MPHOSPH9, MREG, MRPL16, MRPL17, MRPS6, MRTO4, MSH6, MTERF3, MTFP1, MTHFD1, MTHFD1L, MTHFD2, MUC1, MVP, MXD1, MXD3, MXD4, MYH9, MYLIP, MYO19, MYO1B, MYO6, N4BP2L2, NAB2, NABP1, NAMPT, NBL1, NCAM2, NCAPD2, NCAPD3, NCAPG, NCAPG2, NCOA3, NCS1, NCSTN, NDC1, NDRG1, NDUFAF2, NEDD4L, NEIL2, NEMP1, NEU1, NFIX, NINJ1, NIPAL1, NIPAL3, NME1, NOCT, NOLC1, NOP53, NOP56, NOTCH3, NPDC1, NPHP3, NPM3, NPNT, NPY5R, NQO1, NR2C2AP, NR5A2, NRBP1, NRIP1, NRM, NT5DC3, NUB1, NUCLEOLIN, NUDC, NUDT1, NUDT16, NUP107, NUP155, NUP62CL, NUSAP1, NVL, NXT1, OAS2, OAT, OGA, OIP5, OLFM1, ORC1, ORMDL3, OSBPL10, OSGIN1, OSTF1, P4HA2, PA2G4, PACSIN2, PAM, PARP1, PARP2, PARP9, PASK, PBK, PBX1, PCDH18, PCED1B, PCGF2, PCMTD1, PCNA, PCOLCE2, PCP4, PDCD5, PDLIM3, PDSS1, PDZK1, PFAS, PFKFB3, PFKFB4, PFKP, PGAM1, PGAM4, PGM5, PGR, PHACTR2, PHF19, PHGDH, PHLDA1, PIEZO1, PIGU, PIGW, PIK3IP1, PIK3R2, PIM1, PIMREG, PINK1, PITPNC1, PJA2, PKIB, PKMYT1, PLAC1, PLCG2, PLEKHA6, PLEKHF1, PLEKHF2, PLEKHO1, PLIN4, PLK4, PLLP, PMEL, PMEPA1, PMP22, PMPCB, PNPLA7, POC1A, PODXL, POLA1, POLA2, POLD1, POLE, POLE2, POLE4, POLQ, POLR1E, POLR2D, POP1, PPAN, PPFIA4, PPFIBP2, PPIL1, PPOX, PPP1R2, PPP2R2C, PRC1, PRDX4, PREX1, PRIM1, PRIM2, PRKAR1A, PRKCD, PRKCH, PRKCQ, PROM2, PRPF4, PRPS2, PRRC1, PRRG2, PRSS23, PRSS8, PSMC3, PSMG1, PSMG3, PSPH, PSRC1, PTGES, PTGR1, PTK6, PTMS, PTPRF, PTTG1, PUS7, PXMP4, RAB26, RAB3IL1, RAB40B, RAB5B, RABAC1, RABEP1, RACGAP1, RAD51AP1, RAD51C, RAD54L, RAI14, RAMP1, RANBP1, RAP1GAP, RAPGEF6, RAPGEFL1, RASD1, RBBP8, RBKS, RBL2, RBM24, RBP7, RCAN1, REC8, RECQL4, REEP5, REEP6, RERE, RERG, RET, RFC2, RFC3, RFC4, RFC5, RFTN1, RFWD3, RHBDF1, RHOBTB3, RHOC, RHOD, RIGI, RIPOR1, RMI1, RNASEH2A, RND1, RNF144B, RNF43, RPA2, RPA3, RPL15, RPL29, RPL39L, RPP25, RPP40, RPRM, RPRML, RPS21, RPS7, RRAS, RRM1, RRM2, RSRC1, RTTN, RWDD2A, RXRA, S100A10, S100A16, S100A6, S1PR3, SAAL1, SAC3D1, SACK1D, SASH1, SAT1, SC5D, SCARB2, SCD, SCNN1B, SDC1, SDC4, SDK2, SEC16A, SELENBP1, SEMA4A, SEPTIN3, SEPTIN5, SERPINA1, SERPINA3, SERPINB1, SERPINE2, SERTAD1, SERTAD3, SERTAD4, SFN, SFXN2, SGK1, SGK3, SGO1, SGSH, SGSM2, SGSM3, SH3BP4, SH3GLB2, SH3TC1, SHMT1, SHMT2, SHTN1, SIAH2, SIDT1, SIDT2, SIL1, SKP2, SLC12A2, SLC12A9, SLC16A5, SLC20A2, SLC22A5, SLC25A10, SLC25A15, SLC25A19, SLC25A23, SLC25A28, SLC27A2, SLC29A1, SLC2A10, SLC35A1, SLC35D2, SLC37A4, SLC38A1, SLC39A1, SLC39A6, SLC3A2, SLC43A2, SLC66A3, SLC6A6, SLC7A1, SLC7A5, SLC9A1, SLCO2A1, SLITRK4, SMAD3, SMOX, SMPDL3A, SMTNL2, SNRNP40, SNRPA, SNRPA1, SORT1, SOX13, SOX3, SPANXA1, SPANXA2, SPANXB1, SPATA20, SPC24, SPC25, SPDEF, SPDL1, SPINK4, SPRY1, SREBF1, SRSF1, SRSF2, SSBP2, SSH3, SSTR2, ST6GALNAC2, STAT1, STAT2, STAT3, STIL, STMN1, SUOX, SUSD2, SUSD3, SUSD6, SUV39H1, SYBU, SYF2, SYNJ2BP, SYT17, SYTL1, SYTL2, SYTL4, TACC1, TACC3, TACSTD2, TAP1, TARP, TBC1D31, TBC1D9, TCF19, TENT5C, TFAP2A, TFDP1, TFF1, TFF3, TFPI, TFPT, TFRC, TGFA, TGFB3, TH, THBS1, THOC1, TIAM1, TIMELESS, TIMP3, TIPARP, TIPIN, TK1, TLCD3A, TLE2, TLN2, TM4SF1, TMC4, TMEM135, TMEM150A, TMEM205, TMEM237, TMEM38B, TMEM51, TMEM59, TMEM64, TMEM97, TMPO, TNFRSF21, TNS3, TOMM40, TOP2A, TOPBP1, TP53INP1, TPD52L1, TRAK1, TRAM2, TRIB1, TRIM4, TRIM45, TRIP13, TROAP, TRPT1, TSC22D3, TSKU, TSPAN31, TSPAN9, TTC3, TTF2, TTK, TTL, TUBA1C, TUBA3D, TUBB, TUBB2B, TUBB3, TUBB4B, TUBB6, TUBG1, TUFT1, TYMS, UAP1L1, UBE2C, UBE2H, UBE2L6, UBE2T, UBIAD1, UBL3, UBXN6, UCHL5, UCK2, UGT1A6, UHRF1, UNC119, UNG, VAMP5, VAMP8, VASN, VCX, VCX3B, VEGFB, VPS37C, VRK1, VTCN1, WASHC5, WBP1, WDR4, WDR62, WDR76, WFS1, WWC1, WWC3, XAF1, XPOT, XRCC3, YBX1, YEATS4, YIPF1, YPEL2, YPEL3, YPEL5, ZBTB10, ZDHHC7, ZFHX3, ZFP36, ZMIZ1, ZNF217, ZNF277, ZNF367, ZNF467, ZNF827, ZNHIT1, ZSWIM6, ZWILCH, ZWINT
Column: bcr2844-S3.XLS-Sheet1-Additional_File_3
Caption: the MCF7-ERβ cell line using the same statistical and fold change cutoff parameters. Specifically, 1,1**3**  Additional file 3Table indicating the genes determined to be significantly regulated by 1 nM estrogen in parental and ERβ expressing MCF7 cells  Click here for file

Paper: PMC3219188
